Gene lists read by software from the paper's tables and supplementary files (Rummagene). Names were converted to human gene symbols, whatever the organism studied; row order is not kept.

Genes (73): ACP1, ACTB, ACTG1, ACTN1, ACTN2, ACTN3, ACTN4, AFDN, BAIAP2, CDC42, CDH1, CREBBP, CSNK2A1, CSNK2A2, CSNK2B, CTNNA1, CTNNA2, CTNNA3, CTNNB1, CTNND1, EGFR, EP300, ERBB2, FARP2, FER, FGFR1, FYN, IGF1R, INSR, IQGAP1, LEF1, LMO7, MAP3K7, MAPK1, MAPK3, MET, NECTIN1, NECTIN2, NECTIN3, NECTIN4, NLK, PARD3, PTPN1, PTPN6, PTPRB, PTPRF, PTPRJ, PTPRM, RAC1, RAC2, RAC3, RHOA, SMAD2, SMAD3, SMAD4, SNAI1, SNAI2, SORBS1, SRC, SSX2IP, TCF7, TCF7L1, TCF7L2, TGFBR1, TGFBR2, TJP1, VCL, WAS, WASF1, WASF2, WASF3, WASL, YES1
Column: elife-59142-supp1.xlsx-Adherens-KEGG_ADHERENS_JUNCTION
Caption: junction marker in the marginal zone epithelium at P14. Scale bar: 50 µm. See **Supplementary file 1**  Gene lists of gene set enrichment analyses.Gene lists generated from gene set enrichment analyses of bulk RNA-sequencing data comparing Sox2+ and Sox2− cells. Associated with Figure 3—figure supplement 1

Genes (129): ACTB, ACTG1, ACTN1, ACTN2, ACTN3, ACTN4, AKT1, AKT2, AKT3, AMOTL1, ASH1L, CASK, CDC42, CDK4, CGN, CLDN1, CLDN10, CLDN11, CLDN14, CLDN15, CLDN16, CLDN17, CLDN18, CLDN19, CLDN2, CLDN20, CLDN22, CLDN23, CLDN3, CLDN4, CLDN5, CLDN6, CLDN7, CLDN8, CLDN9, CRB3, CSNK2A1, CSNK2A2, CSNK2B, CTNNA1, CTNNA2, CTNNA3, CTNNB1, CTTN, EPB41, EPB41L1, EPB41L2, EPB41L3, EXOC3, EXOC4, F11R, GNAI1, GNAI2, GNAI3, HCLS1, HRAS, IGSF5, JAM2, JAM3, KRAS, LLGL1, LLGL2, MAGI1, MAGI2, MAGI3, MAP3K20, MPDZ, MRAS, MYH1, MYH10, MYH11, MYH13, MYH14, MYH15, MYH2, MYH3, MYH4, MYH6, MYH7, MYH7B, MYH8, MYH9, MYL10, MYL11, MYL12A, MYL12B, MYL2, MYL7, MYL9, NRAS, OCLN, PALS1, PARD3, PARD6A, PARD6B, PARD6G, PPP2CA, PPP2CB, PPP2R1A, PPP2R1B, PPP2R2A, PPP2R2B, PPP2R2C, PPP2R2D, PRKCA, PRKCB, PRKCD, PRKCE, PRKCG, PRKCH, PRKCI, PRKCQ, PRKCZ, PTEN, RAB13, RAB3B, RHOA, RRAS, RRAS2, SPTAN1, SRC, SYMPK, TJAP1, TJP1, TJP2, TJP3, VAPA, YBX3, YES1
Column: elife-59142-supp1.xlsx-Tight_Junctions-KEGG_TIGHT_JUNCTION

Genes (19): CAB39L, EEF2K, EIF4EBP1, FGF1, FGF10, FGF18, FGFR1, FGFR2, GAB1, INSR, IRS1, IRS2, PIK3CA, PIK3CB, PIK3R1, PRKAA1, PRKAA2, PRKAG3, RHEB
Column: elife-59142-supp1.xlsx-PI3K_Cascade-KEGG_TIGHT_JUNCTION

Genes (51): AKT1, AKT2, AKT3, BRAF, CAB39, CAB39L, DDIT4, EIF4B, EIF4E, EIF4E1B, EIF4E2, EIF4EBP1, HIF1A, IGF1, MAPK1, MAPK3, MLST8, MTOR, PDPK1, PGF, PIK3CA, PIK3CB, PIK3CD, PIK3CG, PIK3R1, PIK3R2, PIK3R3, PIK3R5, PRKAA1, PRKAA2, RHEB, RICTOR, RPS6, RPS6KA1, RPS6KA2, RPS6KA3, RPS6KA6, RPS6KB1, RPS6KB2, RPTOR, STK11, STRADA, TSC1, TSC2, ULK1, ULK2, ULK3, VEGFA, VEGFB, VEGFC, VEGFD
Column: elife-59142-supp1.xlsx-MTOR_Signaling_Pathway-KEGG_MTOR_SIGNALING_PATHWAY

Genes (261): AKT1, AKT2, AKT3, ARRB1, ARRB2, ATF2, ATF4, BDNF, BRAF, CACNA1A, CACNA1B, CACNA1C, CACNA1D, CACNA1E, CACNA1F, CACNA1G, CACNA1H, CACNA1I, CACNA1S, CACNA2D1, CACNA2D2, CACNA2D3, CACNA2D4, CACNB1, CACNB2, CACNB3, CACNB4, CACNG1, CACNG2, CACNG3, CACNG4, CACNG5, CACNG6, CACNG7, CACNG8, CASP3, CD14, CDC25B, CDC42, CHP1, CHP2, CHUK, CRK, CRKL, DAXX, DDIT3, DUSP1, DUSP10, DUSP14, DUSP16, DUSP2, DUSP3, DUSP4, DUSP5, DUSP6, DUSP7, DUSP8, DUSP9, ECSIT, EGF, EGFR, ELK1, ELK4, FAS, FASLG, FGF1, FGF10, FGF11, FGF12, FGF13, FGF14, FGF16, FGF17, FGF18, FGF2, FGF20, FGF21, FGF22, FGF23, FGF3, FGF4, FGF5, FGF6, FGF7, FGF8, FGF9, FGFR1, FGFR2, FGFR3, FGFR4, FLNA, FLNB, FLNC, FOS, GADD45A, GADD45B, GADD45G, GNA12, GNG12, GRB2, HRAS, HSPA1A, HSPA1B, HSPA1L, HSPA2, HSPA8, HSPB1, IKBKB, IKBKG, IL1A, IL1B, IL1R1, IL1R2, JUN, JUND, KRAS, LAMTOR3, MAP2K1, MAP2K2, MAP2K3, MAP2K4, MAP2K5, MAP2K6, MAP2K7, MAP3K1, MAP3K11, MAP3K12, MAP3K13, MAP3K14, MAP3K2, MAP3K20, MAP3K3, MAP3K4, MAP3K5, MAP3K6, MAP3K7, MAP3K8, MAP4K1, MAP4K2, MAP4K3, MAP4K4, MAPK1, MAPK10, MAPK11, MAPK12, MAPK13, MAPK14, MAPK3, MAPK7, MAPK8, MAPK8IP1, MAPK8IP2, MAPK8IP3, MAPK9, MAPKAPK2, MAPKAPK3, MAPKAPK5, MAPT, MAX, MECOM, MEF2C, MKNK1, MKNK2, MOS, MRAS, MYC, NF1, NFATC2, NFATC4, NFKB1, NFKB2, NGF, NLK, NR4A1, NRAS, NTF3, NTF4, NTRK1, NTRK2, PAK1, PAK2, PDGFA, PDGFB, PDGFRA, PDGFRB, PLA2G10, PLA2G12A, PLA2G12B, PLA2G1B, PLA2G2A, PLA2G2C, PLA2G2D, PLA2G2E, PLA2G2F, PLA2G3, PLA2G4A, PLA2G4E, PLA2G5, PLA2G6, PPM1A, PPM1B, PPP3CA, PPP3CB, PPP3CC, PPP3R1, PPP3R2, PPP5C, PRKACA, PRKACB, PRKCA, PRKCB, PRKCG, PRKX, PTPN5, PTPN7, PTPRR, RAC1, RAC2, RAC3, RAF1, RAP1A, RAP1B, RAPGEF2, RASA1, RASA2, RASGRF1, RASGRF2, RASGRP1, RASGRP2, RASGRP3, RASGRP4, RELA, RELB, RPS6KA1, RPS6KA2, RPS6KA3, RPS6KA4, RPS6KA5, RPS6KA6, RRAS, RRAS2, SOS1, SOS2, SRF, STK3, STK4, STMN1, TAB1, TAB2, TAOK1, TAOK2, TAOK3, TGFB1, TGFB2, TGFB3, TGFBR1, TGFBR2, TNF, TNFRSF1A, TRAF2, TRAF6
Column: elife-59142-supp1.xlsx-MAPK_Signaling_Pathway-KEGG_MAPK_SIGNALING_PATHWAY

Genes (84): ACVR1, ACVR1C, ACVR2A, ACVR2B, ACVRL1, AMH, AMHR2, BMP2, BMP4, BMP5, BMP6, BMP7, BMP8A, BMP8B, BMPR1A, BMPR1B, BMPR2, CDKN2B, CHRD, COMP, CREBBP, CUL1, DCN, E2F4, E2F5, EP300, FST, GDF5, GDF6, GDF7, ID1, ID2, ID3, ID4, IFNG, INHBA, INHBB, INHBC, INHBE, LEFTY1, LEFTY2, LTBP1, MAPK1, MAPK3, MYC, NODAL, NOG, PITX2, PPP2CA, PPP2CB, PPP2R1A, PPP2R1B, RBL1, RBL2, RBX1, RHOA, ROCK1, ROCK2, RPS6KB1, RPS6KB2, SMAD1, SMAD2, SMAD3, SMAD4, SMAD5, SMAD6, SMAD7, SMAD9, SMURF1, SMURF2, SP1, TFDP1, TGFB1, TGFB2, TGFB3, TGFBR1, TGFBR2, THBS1, THBS2, THBS3, THBS4, TNF, ZFYVE16, ZFYVE9
Column: elife-59142-supp1.xlsx-TGF_Beta_Signaling_Pathway-KEGG_TGF_BETA_SIGNALING_PATHWAY

Genes (20): AMOT, AMOTL1, AMOTL2, CASP3, DVL2, LATS1, LATS2, MOB1A, MOB1B, NPHP4, SAV1, STK3, STK4, TJP1, TJP2, WWC1, WWTR1, YAP1, YWHAB, YWHAE
Column: elife-59142-supp1.xlsx-Signaling_by_Hippo-REACTOME_SIGNALING_BY_HIPPO

Genes (15): CCN2, GATA4, HIPK1, HIPK2, KAT2B, NKX2-5, NPPA, RUNX2, TBX5, TEAD1, TEAD2, TEAD3, TEAD4, WWTR1, YAP1
Column: elife-59142-supp1.xlsx-Yap1_and_Wwtr1_Taz_stimulated-REACTOME_YAP1_AND_WWTR1_TAZ_STIMULATED_GENE_EXPRESSION

Genes (145): APC, APC2, AXIN1, AXIN2, BTRC, CACYBP, CAMK2A, CAMK2B, CAMK2D, CAMK2G, CCND1, CCND2, CCND3, CER1, CHD8, CHP1, CHP2, CREBBP, CSNK1A1, CSNK1E, CSNK2A1, CSNK2A2, CSNK2B, CTBP1, CTBP2, CTNNB1, CTNNBIP1, CUL1, CXXC4, DAAM1, DAAM2, DKK1, DKK2, DKK4, DVL1, DVL2, DVL3, EP300, FBXW11, FOSL1, FRAT1, FRAT2, FZD1, FZD10, FZD2, FZD3, FZD4, FZD5, FZD6, FZD7, FZD8, FZD9, GSK3B, JUN, LEF1, LRP5, LRP6, MAP3K7, MAPK10, MAPK8, MAPK9, MMP7, MYC, NFAT5, NFATC1, NFATC2, NFATC3, NFATC4, NKD1, NKD2, NLK, PLCB1, PLCB2, PLCB3, PLCB4, PORCN, PPARD, PPP2CA, PPP2CB, PPP2R1A, PPP2R1B, PPP2R5A, PPP2R5B, PPP2R5C, PPP2R5D, PPP2R5E, PPP3CA, PPP3CB, PPP3CC, PPP3R1, PPP3R2, PRICKLE1, PRICKLE2, PRKACA, PRKACB, PRKCA, PRKCB, PRKCG, PRKX, PSEN1, RAC1, RAC2, RAC3, RBX1, RHOA, ROCK1, ROCK2, RUVBL1, SENP2, SFRP1, SFRP2, SFRP4, SFRP5, SMAD2, SMAD3, SMAD4, SOX17, TBL1X, TBL1XR1, TCF7, TCF7L1, TCF7L2, TP53, VANGL1, VANGL2, WIF1, WNT1, WNT10A, WNT10B, WNT11, WNT16, WNT2, WNT2B, WNT3, WNT3A, WNT4, WNT5A, WNT5B, WNT6, WNT7A, WNT7B, WNT8A, WNT8B, WNT9A, WNT9B
Column: elife-59142-supp1.xlsx-WNT_signaling_Pathway-KEGG_WNT_SIGNALING_PATHWAY

Genes (17): CBL, CDC37, EGF, EGFR, GAB1, GRB2, HRAS, HSP90AA1, KRAS, NRAS, PIK3CA, PIK3R1, PLCG1, RPS27A, SHC1, SOS1, UBA52
Column: elife-59142-supp1.xlsx-Signaling_by_EGFR-REACTOME_SIGNALIN_BY_CONSTITUTIVELY_ACTIVE_EGFR

Paper: PMC7803373
